Paper: PMC11095165
Source: Rummagene, which extracts columns of genes from supplementary tables. Genes are given as human symbols even where the study used another organism, and not in the table's order.

Column: sj-docx-1-cll-10.1177_09636897241249556.docx-2-Gene_Symbol
Genes (5): SLC2A3, SLC2A1, HIF1A, VEGFA, ACTB
